Gene lists read by software from the paper's tables and supplementary files (Rummagene). Names were converted to human gene symbols, whatever the organism studied; row order is not kept.

Genes (2140): A2ML1, A4GALT, AAAS, AAMDC, AARS2, AARSD1, AASDH, ABAT, ABCA10, ABCA2, ABCA3, ABCA7, ABCA9, ABCC4, ABCC5, ABCC6, ABCD4, ABHD1, ABHD14A, ABHD17A, ABI3, ACACB, ACAD9, ACADS, ACAT2, ACIN1, ACO2, ACP2, ACSF3, ACSL1, ACTL7A, ACTMAP, ACTN1, ACTRT2, ACVR1, ADA2, ADAM11, ADAM15, ADAM21, ADAM32, ADAMTS13, ADAMTS17, ADAMTS2, ADAMTS4, ADAMTS7, ADAMTS8, ADARB1, ADCK2, ADCK5, ADCY10, ADCY6, ADCY7, ADCY9, ADGB, ADGRA1, ADGRB1, ADGRD1, ADGRE1, ADGRE2, ADGRE3, ADGRF3, ADGRG1, ADGRG4, ADGRG5, ADGRV1, ADNP2, ADRB2, ADRM1, ADSS1, AEN, AFP, AGAP2, AGFG2, AGPAT5, AGRN, AGXT, AHDC1, AHNAK2, AIF1L, AIP, AIRE, AJAP1, AKAP12, AKAP13, AKAP5, AKAP6, AKNA, ALDH16A1, ALDH3A1, ALDH3B2, ALDH4A1, ALMS1, ALOX15B, ALPK2, ALPK3, ALPL, ALPP, ALS2CL, AMACR, AMH, AMPD2, AMZ1, ANAPC2, ANGEL2, ANK2, ANKK1, ANKLE1, ANKLE2, ANKMY1, ANKRD24, ANKRD27, ANKRD30B, ANKRD31, ANKRD35, ANKRD52, ANKRD6, ANKRD62, ANKS1B, ANKS3, ANLN, ANO1, ANO7, APBB3, APC, APCDD1, APLNR, APOBEC1, APOBEC3H, APOBR, APOC3, APOL5, AQP11, AQP12B, AQP7, ARAP3, ARC, ARFGAP2, ARFGAP3, ARFGEF3, ARFRP1, ARHGAP17, ARHGAP23, ARHGAP24, ARHGAP25, ARHGAP26, ARHGAP30, ARHGAP39, ARHGAP44, ARHGAP45, ARHGEF10, ARHGEF10L, ARHGEF11, ARHGEF15, ARHGEF16, ARHGEF19, ARHGEF26, ARHGEF3, ARHGEF37, ARID3A, ARL10, ARL14, ARL16, ARL2, ARL5C, ARMC5, ARPC1B, ARPC2, ARSH, ARSL, ART1, ART5, ARVCF, ASAP2, ASB2, ASB6, ASNSD1, ASTL, ASTN1, ASTN2, ATF7IP, ATF7IP2, ATG2B, ATMIN, ATOSB, ATP12A, ATP13A2, ATP2A3, ATP2B2, ATP2B3, ATP2C2, ATP6V0A2, ATP7B, ATP8B2, ATXN1L, AURKC, AVPI1, AXIN1, AXL, B3GLCT, B3GNT8, B4GALNT2, B4GALNT4, B4GALT3, BABAM1, BAG3, BAIAP3, BANP, BBOF1, BBS2, BBS4, BCL11A, BCL2A1, BCL2L13, BCOR, BCR, BDP1, BEGAIN, BEST1, BGN, BICRA, BIRC5, BLK, BLNK, BLVRB, BOC, BPI, BPIFB4, BRAT1, BRCA2, BRDT, BRICD5, BSG, BSN, BST2, BTBD8, BUB1B, C10orf62, C10orf67, C10orf71, C11orf68, C12orf43, C16orf46, C17orf107, C17orf58, C1QA, C1QC, C1QTNF5, C1orf159, C21orf58, C3, C3orf18, C4orf33, C5AR1, C5orf47, C6orf141, C8G, C8orf48, CA14, CA6, CABLES2, CACNA1A, CACNA1B, CACNA1C, CACNA1D, CACNA1E, CACNA1G, CACNA1H, CACNA1I, CACNB3, CALCA, CALML5, CAMK2B, CAMKK2, CAMTA1, CAND2, CAPN10, CAPN14, CAPN15, CARD10, CARD9, CARHSP1, CARS2, CASKIN2, CASP10, CASQ2, CATIP, CATSPER1, CBFA2T2, CBR1, CBR3, CBX8, CCDC110, CCDC116, CCDC137, CCDC154, CCDC18, CCDC183, CCDC30, CCDC33, CCDC40, CCDC51, CCDC57, CCDC61, CCDC66, CCDC88B, CCDC88C, CCDC9, CCDC91, CCKAR, CCL25, CCM2, CCP110, CCT5, CCT8L2, CD151, CD2, CD276, CD300E, CD300LG, CD33, CD4, CD82, CD8B, CD93, CDC123, CDC27, CDC42EP1, CDCP1, CDCP2, CDH15, CDH24, CDH3, CDH4, CDH6, CDHR1, CDHR2, CDHR4, CDK12, CDK13, CDK5RAP1, CDPF1, CDT1, CELA3A, CELF4, CELSR1, CELSR2, CEMIP, CENPF, CEP126, CEP164, CEP170B, CEP250, CEP295, CEP350, CEP55, CEP72, CEP85, CERCAM, CERS3, CERS5, CFAP46, CFAP69, CFAP77, CFHR3, CFHR5, CFTR, CHAT, CHCHD10, CHD1, CHDH, CHERP, CHGA, CHGB, CHID1, CHPF, CHTF18, CIBAR2, CIDEA, CIITA, CILP2, CIMIP6, CINP, CIROZ, CITED1, CKAP2, CKB, CLDN24, CLEC10A, CLEC1A, CLEC3B, CLEC4A, CLIP1, CLMP, CLPTM1, CMKLR2, CNN2, CNNM1, CNNM2, CNPPD1, CNR2, CNTLN, CNTRL, CNTROB, COG6, COL15A1, COL17A1, COL18A1, COL20A1, COL24A1, COL26A1, COL27A1, COL2A1, COL4A2, COL5A3, COL6A2, COL6A3, COL9A3, COLEC12, COMT, COPE, COPS7A, CORO1A, CORT, CPA4, CPAMD8, CPOX, CPPED1, CPSF4, CPSF7, CPXM2, CRABP1, CRACD, CRB2, CRB3, CRISPLD2, CROCC, CRTAM, CRYBB3, CRYBG3, CRYGB, CSF3, CSPG4, CSRNP1, CSTPP1, CTBP2, CTC1, CTDSP1, CTSB, CTSH, CTU2, CUEDC1, CUX1, CUX2, CWH43, CXCL16, CXXC1, CXorf58, CYBA, CYBC1, CYBRD1, CYFIP1, CYP11B2, CYP1A2, CYP20A1, CYP2D6, CYP2J2, CYP4V2, CYSLTR1, CYTH3, DAAM1, DACT2, DAP, DAW1, DCANP1, DCHS2, DCPS, DDI1, DDX51, DENND1A, DENND1C, DENND4C, DEPTOR, DEUP1, DFFB, DGCR6L, DGLUCY, DHCR7, DHDH, DHX37, DHX57, DIDO1, DIP2C, DKC1, DKK1, DLG5, DLK1, DLX2, DMKN, DMRTB1, DMXL2, DNAAF1, DNAAF2, DNAAF5, DNAH11, DNAH12, DNAH14, DNAH17, DNAH3, DNAI2, DNAI7, DNAJA1, DNAJB5, DNAJC11, DNAJC25, DNAJC30, DNAJC6, DNHD1, DNM1, DNMT1, DOC2B, DOCK1, DOCK5, DOCK6, DOK3, DOK7, DOP1B, DPP7, DPYSL4, DRAXIN, DRC2, DRC4, DRC7, DSEL, DSG4, DSP, DSPP, DST, DTL, DTX3L, DUS1L, DUSP5, DVL1, DYNC2H1, DYNC2I1, DYNC2I2, EBF2, EBLN2, ECE2, ECHDC3, EDA2R, EDAR, EDN1, EEF1D, EEF2KMT, EEIG1, EFCAB13, EFCC1, EFR3B, EHBP1L1, EIF2AK4, EIF3G, EIF4G1, EIF5B, ELAPOR1, ELAVL3, ELF3, ELFN2, ELSPBP1, EMILIN2, EN2, ENOSF1, ENPEP, ENPP3, ENPP7, ENTR1, ENTREP2, EPB41L1, EPB41L4B, EPCAM, EPHA1, EPHA2, EPHB4, ERCC5, ERI2, ERN1, ESYT2, ETAA1, ETV7, EVC, EVC2, EVPL, EXD1, EXD3, EXO1, EXOC3, EXOC3L2, EXOC4, EXOSC2, F10, F2RL1, FA2H, FAAP100, FAAP24, FAH, FAM131C, FAM13B, FAM149A, FAM151A, FAM161B, FAM170B, FAM180B, FAM181A, FAM186B, FAM187B, FAM20A, FANCE, FASN, FAT3, FAT4, FBLIM1, FBLN2, FBN3, FBRSL1, FBXO16, FBXO17, FBXO39, FBXO44, FCAR, FCGBP, FCHO1, FCMR, FCRLA, FCRLB, FDX2, FES, FETUB, FFAR1, FGD2, FGF18, FGF21, FGFBP2, FGFR3, FGFR4, FHAD1, FHDC1, FHOD3, FIRRM, FKTN, FLRT1, FLYWCH1, FMN2, FNDC1, FNDC11, FNDC8, FOXA1, FOXB1, FOXE1, FOXRED2, FREM2, FREM3, FRMD1, FRMD6, FRS2, FSD1, FSIP2, FUT3, FUT7, FZD5, GAA, GABRD, GAK, GAL3ST3, GALNT17, GALNT18, GALNT8, GALR1, GAREM2, GARIN1A, GARIN4, GARIN5B, GARRE1, GASK1A, GATA2, GATA5, GATD1, GATD3, GBF1, GCDH, GCN1, GDF15, GDPD5, GEMIN4, GEMIN5, GFER, GGA2, GGCT, GGH, GHSR, GIGYF1, GIMAP2, GIPR, GJA3, GJA4, GJB7, GJD2, GLB1, GLB1L3, GLI1, GLI2, GLI3, GLRA2, GLTPD2, GLYR1, GMEB2, GNB1L, GNB3, GNG11, GNG8, GNLY, GOLGA4, GOLGA5, GOSR2, GOT2, GP1BA, GP6, GPATCH1, GPC1, GPER1, GPLD1, GPR101, GPR108, GPR142, GPR146, GPR153, GPR162, GPR173, GPR19, GPR37, GPR85, GPRIN2, GPS1, GPSM1, GRAMD4, GREB1, GRIK4, GRIN3B, GRK4, GRM6, GRM7, GSAP, GSDMA, GSE1, GSTZ1, GSX2, GTPBP3, GUCA1B, GUCY2D, GYG2, GZMA, H6PD, HACL2, HAGH, HAP1, HAPLN3, HAPLN4, HAS3, HASPIN, HCFC1, HCN2, HCN4, HDAC10, HEG1, HELB, HEXA, HGS, HHAT, HHATL, HHIPL2, HIBCH, HIF3A, HINFP, HIP1R, HIVEP3, HK1, HLA-DQB1, HMBS, HMGCL, HMMR, HNF1A, HNRNPF, HNRNPM, HOXA7, HOXA9, HOXB3, HOXC10, HOXC4, HOXD12, HPCAL4, HPS1, HS3ST1, HS3ST6, HSBP1L1, HSP90AB1, HSPB7, HSPG2, HTR1A, HTT, HYKK, IBSP, IBTK, ICAM1, ICAM3, ICE1, ICOSLG, IDI2, IFIT2, IFNK, IFT74, IGDCC4, IGFBP2, IGFN1, IGHMBP2, IGSF10, IGSF5, IHO1, IKBKE, IL16, IL17RE, IL1RN, IL33R, IL4R, INF2, INMT, INPP4A, INPP5A, INPP5B, INPP5E, INPP5J, INS-IGF2, INSYN1, INTS1, INTS11, INTS6L, INTS9, INVS, IPO7, IQCN, IQGAP3, IRAG1, IRAK2, IRF2BP1, IRF7, ISG15, ISG20, ISM2, ITGA11, ITGA4, ITGAX, ITGB2, ITM2C, ITPR3, ITPRID1, ITPRIPL1, IYD, IZUMO2, JAG1, JAKMIP3, JARID2, JMJD4, JMJD7-PLA2G4B, JSRP1, KANK1, KANK4, KATNAL2, KATNB1, KATNIP, KCNE4, KCNF1, KCNG4, KCNH3, KCNJ12, KCNJ2, KCNK15, KCNN3, KCNV2, KCTD20, KDELR2, KDM2B, KDM4B, KDM5B, KEAP1, KHDRBS2, KHK, KIAA0586, KIAA1328, KIAA1614, KIAA1755, KIF17, KIF19, KIF1A, KIF20B, KIF22, KIF26A, KIF2B, KIF2C, KIF7, KIFC2, KLF16, KLF17, KLHDC7A, KLHDC7B, KLHL17, KLHL25, KLHL30, KLHL33, KLHL7, KLK10, KLK14, KLK7, KLK9, KNDC1, KNL1, KPNA7, KRABD3, KREMEN1, KRT12, KRT2, KRT35, KRT36, KRT37, KRT38, KRT5, KRT83, KRTAP1-4, KRTAP5-10, KRTAP5-4, KRTAP9-1, KSR1, KXD1, KY, KYNU, L1TD1, L3MBTL3, LAMA2, LAMA3, LAMA5, LAMB2, LAMC3, LARGE1, LARP6, LASP1, LBX2, LCN12, LCN15, LCN8, LDLR, LDLRAP1, LGMN, LGR6, LHB, LHPP, LIAT1, LILRA4, LIMK2, LINS1, LITAF, LMAN1L, LMBR1, LMF1, LMF2, LMNTD2, LMO2, LMO7, LMTK1, LMTK2, LMX1B, LONP1, LOXL2, LPAR2, LRFN2, LRG1, LRIT2, LRP1, LRP2, LRP3, LRP5, LRP8, LRR1, LRRC27, LRRC43, LRRC46, LRRC52, LRRC56, LRRIQ1, LRRIQ4, LRRK1, LRRN2, LRTM3, LSG1, LSR, LTBP4, LTF, LTK, LXN, LY9, LY96, LYNX1, LYPD2, LYPD5, MAB21L4, MACF1, MAF1, MAG, MAGEA10, MAGEA4, MAGEC3, MAMDC4, MAML1, MAML3, MAMLD1, MAN2B2, MAP10, MAP1A, MAP1LC3B2, MAP2K2, MAP3K10, MAP3K19, MAP3K4, MAPK11, MAPK15, MAPK8IP3, MAPKBP1, MARCHF2, MARCHF4, MARVELD3, MAST3, MAT1A, MATCAP1, MATN2, MBD3L1, MBTPS1, MC1R, MCC, MCM3AP, MCM5, MCM7, MCMBP, MCOLN2, MDGA1, MDN1, MEAK7, MED12, MED16, MED9, MEFV, MEGF11, MEGF6, MELK, MEN1, MEP1A, METTL4, MGAT5B, MGME1, MIA2, MIA3, MICAL2, MIDEAS, MINDY1, MLKL, MLLT6, MLST8, MMP14, MMP19, MMP25, MMP28, MMP9, MMS19, MOB3C, MON1A, MORN4, MPHOSPH8, MPND, MPP2, MPP3, MPPE1, MPPED1, MPRIP, MRGPRX2, MRM3, MROH1, MROH6, MROH7, MRPL23, MRPL28, MRPS9, MS4A14, MS4A15, MS4A6A, MSANTD3, MSH3, MST1, MSX2, MT4, MTCL1, MTG2, MTHFD1, MTMR11, MTMR4, MTNAP1, MTOR, MTR, MTRR, MUC2, MUC20, MUC4, MUC5B, MVD, MYBPC2, MYCBPAP, MYH13, MYH14, MYH3, MYH7B, MYH9, MYLK2, MYMK, MYO18A, MYO18B, MYO1C, MYO5B, MYO7B, MYO9B, MYOM2, MYOM3, MYOZ3, MYPN, MYRF, MYRIP, MYT1L, N4BP3, NAA60, NACAD, NAPRT, NARF, NASP, NAT2, NAV2, NAV3, NAXE, NBEAL2, NCAPD2, NCOR2, NCR1, NDC80, NDUFA11, NDUFB7, NEB, NEFM, NEO1, NEU4, NEUROG2, NFKB2, NHERF4, NIBAN1, NIBAN2, NID2, NIPBL, NISCH, NKAIN4, NLGN2, NLRC4, NLRC5, NLRP12, NLRP13, NLRP2, NLRP3, NLRP4, NLRP5, NLRP6, NLRP7, NLRX1, NMRAL1, NMT1, NMUR2, NOBOX, NOC2L, NOD1, NOD2, NOP14, NOP53, NOP56, NOS2, NPAS1, NPC1, NPHS1, NPHS2, NPTX1, NPY, NQO2, NR1H3, NR1I2, NRK, NRP2, NSD1, NSRP1, NSUN4, NTN1, NTRK2, NUAK2, NUB1, NUBP2, NUDCD3, NUDT12, NUDT22, NUMA1, NUP153, NUP155, NUP160, NUP214, NYAP1, OAS1, OAS3, OASL, OBSCN, OBSL1, OCA2, ODF2, ODF4, OGFOD2, OLFM1, ONECUT2, OPLAH, OPN4, OPTN, OR10A6, OR10AG1, OR10G3, OR10S1, OR10X1, OR11L1, OR13G1, OR13H1, OR14A16, OR1B1, OR1I1, OR1L8, OR2B11, OR2C1, OR2D2, OR2Y1, OR4A5, OR4C11, OR4C16, OR4K1, OR4K2, OR4X1, OR51B2, OR51F1, OR51I1, OR51Q1, OR52B4, OR52E2, OR52R1, OR56A4, OR5AS1, OR5B17, OR5B2, OR5F1, OR5H14, OR5I1, OR5M3, OR5T2, OR6C70, OR6P1, OR6S1, OR6Y1, OR7A17, OR7G1, OR7G3, OR8B4, OR8U3, OSCAR, OTOGL, OTOP1, OTOP3, OTUD6B, OVGP1, OXA1L, OXER1, P2RY13, P2RY2, PADI4, PALD1, PALM, PALMD, PAPLN, PAQR6, PAQR9, PARD3, PARP10, PARP4, PARVA, PARVG, PASD1, PASK, PATL2, PATZ1, PAX2, PAXIP1, PBXIP1, PCBP3, PCDH12, PCDHAC1, PCDHB16, PCDHB5, PCDHB8, PCDHGA8, PCDHGB4, PCDHGC3, PCDHGC4, PCK2, PCNT, PCNX1, PCNX3, PCSK6, PCSK7, PCSK9, PCTP, PDE2A, PDE6A, PDGFA, PDHA1, PDIA2, PDK2, PDLIM2, PDLIM4, PDZD2, PDZRN4, PEAR1, PELO, PEMT, PER1, PEX10, PEX11G, PFAS, PGAM5, PGLS, PGLYRP2, PGM5, PHC1, PHETA2, PHF19, PHKG1, PHLDB3, PHRF1, PHTF2, PHYHIP, PI4KB, PIAS4, PIEZO1, PIEZO2, PIGC, PIGZ, PIH1D1, PIK3CG, PIK3R2, PIKFYVE, PIM1, PIM3, PIP4K2B, PITPNM1, PITRM1, PKD1, PKD1L2, PKMYT1, PKNOX1, PLA2G4D, PLA2G6, PLAT, PLCB3, PLCD3, PLEC, PLEKHG2, PLEKHG6, PLEKHH1, PLEKHH2, PLEKHN1, PLIN1, PLIN3, PLIN4, PLSCR3, PLXNA1, PLXNB1, PLXNB2, PLXNB3, PLXND1, PMF1, PML, PMS2, PNLIPRP3, PNMA8A, PNO1, PNPLA2, PNPLA7, PODN, POLD1, POLE, POLH, POLQ, POLR2E, POLR2I, POLRMT, POR, POU6F2, PPAN-P2RY11, PPFIA1, PPFIA3, PPFIA4, PPFIBP2, PPM1M, PPP1R14B, PPP1R21, PPP1R36, PPP1R3A, PPP6R2, PPRC1, PRAME, PRDM16, PRDM8, PRELP, PRG2, PRICKLE2, PRICKLE4, PRIMA1, PRKCG, PRMT2, PRMT2IP, PRNP, PROC, PRODH, PROKR2, PROZ, PRPF19, PRPF8, PRPH2, PRR5, PRR5L, PRRC2B, PRRT2, PRSS38, PRSS57, PRUNE2, PRX, PSAPL1, PSCA, PSEN2, PSMA4, PSMC6, PSMD13, PSMD5, PSMD8, PSPH, PTCH2, PTDSS2, PTGDS, PTGES2, PTH2R, PTK2B, PTPN21, PTPN23, PTPRF, PTPRN2, PTPRS, PTX4, PUDP, PVRIG, PXDNL, PXYLP1, PYROXD1, PYY, QSOX1, R3HCC1, R3HCC1L, RAB11FIP3, RAB38, RAB3IL1, RABEP1, RABL6, RAD21L1, RAD50, RAI1, RAMP1, RANBP9, RAPGEF1, RAPGEF3, RARA, RASA3, RASGRF2, RASGRP2, RASL12, RASSF1, RASSF4, RASSF7, RBBP6, RBM19, RBM20, RBM27, RBM28, RBM33, RBM34, RBM47, RBM48, RBMS2, RBMXL3, RCBTB1, RECK, REM1, RERE, REST, RET, RFWD3, RFX5, RFX8, RGL3, RGMA, RGS3, RHBDF2, RHBDL2, RHOD, RHPN2, RIBC2, RIC8A, RILPL1, RIN3, RIPK4, RIPOR3, RMI1, RNF123, RNF213, RNF40, RNH1, ROBO4, ROR1, ROR2, RP1L1, RPA1, RPF1, RPGRIP1, RPP38, RPS16, RPS2, RPS20, RPS25, RPS5, RPS6, RPS6KA1, RPS6KA2, RPS6KC1, RPTOR, RRAS, RRBP1, RREB1, RRM1, RRM2, RRP12, RRP7A, RTL1, RTL5, RTL8B, RTN4R, RTP4, RUFY1, RUFY4, RUSC2, RYR3, S100Z, SACK1H, SACS, SALL2, SALL4, SAMD5, SARDH, SARM1, SART1, SAXO4, SBF1, SBK2, SBNO2, SBSPON, SCAMP4, SCARF1, SCN10A, SCN5A, SCRIB, SCRN2, SCUBE2, SDCCAG8, SDHA, SDK1, SDK2, SDR39U1, SEC14L1, SEC14L4, SEC14L5, SEC14L6, SEC16A, SEMA4B, SEMA6C, SEMA7A, SENP5, SERPINA4, SERPINA7, SERPINB2, SERPING1, SERTAD3, SETD1B, SETDB2, SEZ6L, SF3B2, SFI1, SFTPC, SFXN4, SGCZ, SGO2, SH2B1, SH2D2A, SH2D3C, SH2D7, SH3BP2, SH3RF2, SH3TC1, SH3TC2, SHD, SHISAL1, SHKBP1, SHMT1, SHROOM4, SIGIRR, SIGLEC11, SIGLEC16, SIM2, SIMC1, SIRAL2, SIRT7, SIX5, SIX6, SKIL, SLC12A7, SLC12A8, SLC13A3, SLC13A4, SLC15A3, SLC15A4, SLC16A3, SLC16A5, SLC16A8, SLC17A9, SLC18A3, SLC1A7, SLC22A12, SLC22A15, SLC22A16, SLC22A7, SLC24A4, SLC25A10, SLC25A19, SLC25A5, SLC26A1, SLC27A4, SLC28A1, SLC2A1, SLC2A4, SLC34A1, SLC35C1, SLC35G2, SLC35G6, SLC38A12, SLC38A8, SLC39A12, SLC39A13, SLC39A4, SLC41A3, SLC45A4, SLC46A2, SLC4A2, SLC4A3, SLC52A3, SLC5A11, SLC5A6, SLC6A8, SLC7A10, SLC7A7, SLCO1C1, SLCO2A1, SLCO2B1, SLCO4A1, SLCO5A1, SLF2, SLFN12L, SLFNL1, SLIT3, SLK, SMARCA4, SMARCAD1, SMC4, SMG8, SMIM29, SMOX, SMTNL1, SMTNL2, SMYD4, SNAI3, SNAP47, SNAPC4, SNED1, SNN, SNX19, SNX29, SNX8, SOCS5, SOCS6, SOHLH1, SOX21, SOX9, SP100, SP2, SPAG1, SPATA13, SPATA2, SPATA20, SPATA31E1, SPECC1, SPECC1L, SPEN, SPG7, SPHK2, SPMIP8, SPOUT1, SPTAN1, SPTB, SPTBN4, SPTBN5, SQSTM1, SRA1, SRARP, SRRM2, SRRM4, SRRT, SRSF2, SSC5D, SSTR5, ST14, ST6GAL2, STAB2, STAP2, STARD13, STK10, STK17A, STK31, STKLD1, STOML1, STPG3, STXBP2, SULT2B1, SUMF1, SUN1, SUPT5H, SUPT6H, SUPT7L, SVEP1, SVIL, SWAP70, SYK, SYNDIG1L, SYNE1, SYNE2, SYNE3, SYNE4, SYNGR4, SYNJ2, SYNM, SYT3, SYT8, SYTL1, SYTL3, TACC2, TACC3, TAF1C, TAF4B, TAGLN, TAL1, TAMM41, TANC1, TAOK1, TAPBPL, TAS1R1, TAS1R2, TAS2R42, TASL, TASOR2, TBC1D1, TBC1D16, TBC1D2, TBC1D25, TBC1D8, TBCD, TBX2, TBX4, TCAP, TCF20, TCF25, TECPR1, TECR, TECTA, TEDC1, TEF, TEKT3, TELO2, TENT5D, TES, TET1, TFB1M, TFEB, TFIP11, TFR2, TGFBRAP1, TGM5, TGM6, TH, THAP4, THEMIS2, THRAP3, THSD7B, THUMPD3, TIAM2, TIMELESS, TIRAP, TJAP1, TJP3, TK1, TKFC, TLDC2, TLE6, TLN2, TLR3, TLR8, TMA16, TMC3, TMC4, TMC6, TMC8, TMCC2, TMCO4, TMED10, TMED2, TMED4, TMEM101, TMEM108, TMEM119, TMEM132A, TMEM132C, TMEM132D, TMEM143, TMEM181, TMEM184A, TMEM198, TMEM25, TMEM270, TMEM35B, TMEM38B, TMEM44, TMEM61, TMEM86B, TMEM91, TMEM94, TMEM95, TMIGD2, TMPRSS13, TMPRSS3, TMPRSS5, TMPRSS6, TMPRSS9, TMUB2, TNFAIP3, TNFRSF10D, TNFRSF11A, TNFRSF13B, TNFRSF17, TNFRSF19, TNFRSF1A, TNFRSF1B, TNFSF12, TNFSF14, TNIP2, TNK1, TNKS, TNN, TNRC18, TOB1, TOGARAM2, TONSL, TOP1MT, TOP6BL, TOR2A, TOR3A, TP53, TP53BP1, TP73, TPCN2, TPD52L3, TPO, TPPP, TPSG1, TRAF7, TRAFD1, TRAK1, TRAP1, TRAPPC12, TRDN, TREX1, TRH, TRIM2, TRIM22, TRIM3, TRIM34, TRIM51, TRIM56, TRIM66, TRIO, TRIOBP, TRIP10, TRMO, TRMT61A, TRNAU1AP, TRPC6, TRPM4, TRPV1, TRRAP, TSC2, TSC22D1, TSEN15, TSHZ1, TSPAN32, TSPYL5, TSSC4, TTC16, TTC27, TTC3, TTC39A, TTF2, TTI2, TTLL1, TTLL3, TTLL4, TTLL8, TTLL9, TTN, TTYH1, TTYH2, TUBGCP3, TULP2, TXNDC15, TXNDC2, TXNRD2, TYK2, TYW2, UAP1L1, UBASH3A, UBQLN3, UBR4, UBXN6, UCK1, UCMA, UCP2, UFSP1, UHRF1, ULK1, ULK3, ULK4, UMODL1, UNC13D, UNKL, UPK3A, UPK3B, URB1, URGCP, USE1, USH1G, USHBP1, USP10, USP17L2, USP2, USP20, USP26, USP29, USP31, USP33, USP44, USP45, USP49, USP53, USP8, UVSSA, VAC14, VASH2, VAV2, VCAN, VCF1, VCL, VEZT, VMA12, VNN1, VPREB1, VPS18, VPS50, VPS53, VPS9D1, VSIR, VTN, VWA3B, VWA5B1, WDFY4, WDR1, WDR25, WDR36, WDR38, WDR43, WDR62, WDR87, WDR91, WDR93, WHRN, WIPF1, WNK1, WNK2, WRAP73, WWC1, WWP2, XAB2, XAF1, XIRP1, XIRP2, XPC, XRCC1, XYLT2, YIF1B, ZACN, ZAN, ZBED4, ZBTB38, ZBTB46, ZBTB49, ZBTB7B, ZC3H3, ZC3HAV1, ZCCHC14, ZEB1, ZFAND5, ZFAT, ZFHX3, ZFP36, ZFP36L2, ZFP41, ZFP91, ZFPM1, ZFR2, ZFTRAF1, ZHX2, ZIK1, ZMYM1, ZNF10, ZNF100, ZNF107, ZNF142, ZNF143, ZNF16, ZNF177, ZNF181, ZNF185, ZNF205, ZNF208, ZNF215, ZNF227, ZNF280A, ZNF302, ZNF319, ZNF324, ZNF333, ZNF358, ZNF382, ZNF384, ZNF407, ZNF41, ZNF423, ZNF469, ZNF480, ZNF487, ZNF497, ZNF500, ZNF530, ZNF534, ZNF536, ZNF543, ZNF567, ZNF568, ZNF57, ZNF574, ZNF579, ZNF597, ZNF598, ZNF606, ZNF607, ZNF639, ZNF646, ZNF667, ZNF668, ZNF671, ZNF681, ZNF687, ZNF695, ZNF701, ZNF71, ZNF716, ZNF724, ZNF730, ZNF737, ZNF74, ZNF774, ZNF775, ZNF778, ZNF804A, ZNF831, ZNF860, ZNF862, ZNF880, ZNRF4, ZP3, ZSCAN5C, ZXDC, ZZEF1
Column: pone.0101412.s007.xls-Skeletal_Muscle-Unnamed_3
Caption: at a depth of 20 reads per SNV (all these SNVs are supplied in **file S1**)  Tables containing all tissue-specific SNVs from individual C.(XLS)  Click here for additional data file

Paper: PMC4077829 (part 7 of 15)
